Source: Rummagene, which extracts columns of genes from supplementary tables. Genes are given as human symbols even where the study used another organism, and not in the table's order.

Genes (5): ANKRD11, CD1A, CD2, CD27, CD6
Column: 40659_2017_125_MOESM1_ESM.xlsx-Cit-Gib-Planilla

Paper: PMC5455130
